Paper: PMC12109550
Source: Rummagene, which extracts columns of genes from supplementary tables. Genes are given as human symbols even where the study used another organism, and not in the table's order.

Column: biomolecules-15-00612.nxml-Table_2-Adipokine
Genes (7): C1QTNF6, SFRP2, SFRP5, C1QTNF3, C1QTNF9, MYDGF, C1QTNF12
